Source: Rummagene, which extracts columns of genes from supplementary tables. Genes are given as human symbols even where the study used another organism, and not in the table's order.

Genes (19): ABLIM2 ADORA2A B3GNT5 BCL6 CNTNAP5 CSMD1 DOCK1 DSCAM DUSP5 HDAC9 HHAT MCF2L MCF2L2 NR2C2 PTN PTPRD SLC10A7 SPAG17 SPECC1L
Column: fonc-14-1453202.nxml-Table_2-Mapped_genes

Paper: PMC11611831
